Gene lists read by software from the paper's tables and supplementary files (Rummagene). Names were converted to human gene symbols, whatever the organism studied; row order is not kept.

Genes (10): EGFR, APC, KRAS, KMT2C, GNAQ, CTNNB1, TP53, PIK3CA, ARID1A, SMAD4
Column: 12967_2020_Article_2449.nxml--Gene
Caption: the 414 tumor-associated genes and 3331 variants from the CIViC knowledge base (Additional file **2**)  Top ten most frequently occurred genes and mutations in our cohort that are curated by CIViC knowledge baseTP53APCKRASEGFRPIK3CASMAD4ARID1ACTNNB1GNAQKMT2C

Genes (411): TFF3, CBLC, ASXL1, PDCD1LG2, CREBBP, WNT11, MTOR, ABL2, SMO, POLE4, CRKL, EPHB4, FOXL2, FGF13, ERBB4, FBXW7, SF3B1, ATM, PIK3CA, BCOR, PTP4A3, ACTA1, PREX2, PDCD4, BCL2L11, GSTP1, RIT1, STAG3, PTPN11, REL, DICER1, FCGR2A, CBLB, CX3CL1, GATA2, NFE2L2, RRM2, BAP1, JAK1, NF2, TSC1, CDX2, H3-3A, PTCH1, KRAS, PRKAA2, EWSR1, RPS6, SLFN11, ARID1A, MAP2K1, CDK2, CDKN2A, ERBB3, RAD23B, DDIT3, PPP1R15A, BIRC5, ERCC5, APC, ABCG2, BIRC3, PTPN6, ECSCR, MYCN, NOTCH1, ARAF, PSMB8, HOXD8, ATXN1L, U2AF1, CTAG1B, CDK4, NCOA2, NBN, NTRK3, ERG, AEBP1, SSX4, CIC, ROS1, HLA-C, NCOA3, CDK9, XRCC1, MAP2K7, MYC, CCND3, NPM1, YAP1, MYB, NT5E, MDM4, DROSHA, MTHFR, BIRC7, SMAD4, RET, MYCL, KRT18, AGR2, JAK2, ETV6, NTRK1, STK11, NR2F2, BARD1, ETV4, NRAS, KDM6A, RCSD1, IL2RB, NUDT15, KMT2A, DBI, EGFR, CDKN1A, TEK, POLD1, SSX2, FOXP1, POT1, CHEK1, DPYD, MSH2, TOP2A, MAGEH1, CDK6, MRE11, MTAP, POLE, MAPK1, PIK3R1, ASNS, CCND2, RICTOR, PML, TOP1, FOXO1, HDAC2, HIF1A, IL6, EPAS1, ALK, NOTCH3, CDKN1B, LEPR, JUN, NT5C2, FGFR2, MPL, MBD4, CIP2A, RAD50, EIF4EBP1, PDGFB, BRCA2, MITF, CD44, HGF, WT1, DEK, RRM1, DNMT3A, CXCR4, STAT6, PRDM1, STMN1, MSH6, CHEK2, HOXB13, NEDD9, DRD5, ABCB1, AREG, ALCAM, CTLA4, TTF1, FLCN, GLI1, FOS, MET, PIM1, PDGFRB, DNMT1, HSPB1, RUNX1, SDHB, ETS2, FLT4, RAC1, GADD45A, PXDNL, DUX4, CBFB, ALDH1A2, ABCC10, ASCL1, AURKA, FLT3, NECTIN4, PAPPA2, PARP1, DKK1, PBK, FGFR1, FGF3, IRS2, GNA11, TERT, HMOX1, IL7R, CRBN, CCND1, BCL2, TGFA, CEBPA, WEE1, IKZF1, TPT1, BRAF, TSC2, ERCC2, PBRM1, TSPYL1, SSX1, PTEN, PRKACA, CSF3R, EPHB2, FUBP1, BRCA1, KDR, BTK, DEFA1, FOXO3, LRP1B, TP53, RSF1, ABL1, HMGA2, GNAS, MERTK, EZH2, SPHK1, B4GALT1, FANCA, SUFU, CCNE1, MYD88, STAT3, CDH1, H3C2, ATR, PMS2, DDX43, CTNNB1, TMPRSS2, CRLF2, TYMS, MDM2, SULT1E1, SIRT1, PAX5, HAVCR2, TGFBR3, SPRY2, EFNA2, VEGFA, SRSF2, EP300, ZNF217, VPS37A, EGF, EIF1AX, STAT1, NUP98, CBL, SOX10, DDR2, AKT2, TBK1, HSPH1, TUBB3, PAX8, SETBP1, RHOA, CALR, MMP9, PDGFRA, RABL3, TLK2, CDK12, AMER1, CYP2D6, FCGR3A, AR, ATRX, NQO1, HRAS, CFLAR, AKT1, ZEB1, ACVR1, ROBO4, NAPRT, TIMP1, EPOR, KMT2C, POU5F1, IGF1R, DUSP6, GNAQ, SCN8A, MMP2, LZTR1, FLI1, FGF2, PBLD, DCC, ERCC1, JAK3, THBS2, CSF1R, EPCAM, PROM1, ETV5, KLLN, RB1, PRKN, PTPRT, KIT, NF1, RAF1, IDH2, AKT3, FGF19, STAG2, VHL, SYK, LAG3, ERBB2, B2M, DDX41, PTPN12, KIF23, ASS1, SMARCB1, BRD4, CBFA2T3, ABCC3, EREG, DLL3, AXL, SGK1, ETV1, GAS6, FGFR3, MAP2K2, SLCO1B1, CDKN2B, LYN, ESR1, MLH1, PGR, CSF1, CD274, H3-3B, RAD51D, DGKH, PTPRB, PTK2B, FGFR4, MKI67, TACSTD2, PTGS2, KMT2D, FOXP3, MGMT, UGT1A1, PTPRD, ZRSR2, FNTB, PLCG2, HLA-DRA, RHEB, IDH1, NRG1, MEN1, TET2, FANCC, SMARCA4, CTAG2, FCGR2B, NTRK2, PALB2, PRKCB, HSPA5, RASA1, IGF2, VEGFC, SH2B3, PSMD4, PTTG1, KDM5C, PRPS1, PTPRF, CASP8, WWTR1, ERRFI1, PIK3R2
Column: 12967_2020_2449_MOESM2_ESM.xlsx-Supplementary_Table_S1-Supplementary_Table_S2_414_genes_and_3331_variants_from_CIViC_knowledge_base_02-mar-2020_version
Caption: Interpretation of Variants in Cancer (CIViC) knowledge base, an open source, community-driven web resource [**2**]  Additional file 2: Table S2. 414 genes and 3331 variants from CIViC knowledge base (02-mar-2020 version)

Genes (323): KIT, ABCG2, BRCA2, HIF1A, PALB2, MET, CIP2A, CTNNB1, ETS2, ROBO4, FGF3, SMARCB1, NF2, AURKA, KRAS, RET, KMT2A, AKT1, PGR, TOP2A, POLD1, ERCC2, CDK4, MTAP, CRLF2, NTRK3, CXCR4, PARP1, ALCAM, B2M, AXL, H3-3A, TGFA, IL6, TOP1, STAT3, PRPS1, POU5F1, ABL1, MERTK, DPYD, RAD50, HSPH1, NPM1, WT1, PTPRB, ERCC5, ERBB3, PRKCB, VEGFA, ACTA1, STK11, PIK3R1, SSX2, ATRX, DNMT3A, FOXL2, TTF1, KDR, NF1, LRP1B, TUBB3, EREG, IDH2, PLCG2, ECSCR, EPHB4, SYK, TYMS, MRE11, SMO, NRAS, FGFR2, FOXO1, MGMT, SGK1, SMAD4, GADD45A, ACVR1, HGF, BIRC7, TLK2, PPP1R15A, TP53, PTGS2, DCC, CSF1R, THBS2, DUX4, RASA1, BIRC5, AR, CHEK1, TFF3, EZH2, TBK1, UGT1A1, PIK3CA, HLA-C, BRAF, NRG1, SLFN11, HOXB13, JUN, PBRM1, PIM1, EGFR, CDX2, HAVCR2, RAF1, MMP2, AREG, CHEK2, ABCC10, CBLB, CSF3R, STAG3, WEE1, CCNE1, RRM2, PRDM1, GLI1, MAP2K7, STMN1, BARD1, GAS6, JAK2, NTRK1, GNAS, SDHB, PIK3R2, FLI1, HRAS, PTEN, PML, PTTG1, ESR1, IGF1R, CD274, ATR, CDKN1B, CFLAR, MTOR, CALR, NAPRT, MAP2K1, PTPRT, DDX41, EWSR1, DEFA1, AKT3, PREX2, MEN1, U2AF1, POT1, DICER1, CCND2, BCOR, BCL2L11, CTAG1B, PRKACA, WWTR1, PBK, RPS6, NT5E, CRBN, CDH1, HMOX1, ABCC3, KLLN, IDH1, FNTB, ASXL1, MAPK1, FCGR3A, FCGR2B, CDKN2B, SF3B1, SSX4, MYB, CYP2D6, FOXP3, RAD23B, EPCAM, HLA-DRA, KIF23, PSMB8, LEPR, MYCL, GSTP1, AGR2, VPS37A, CTAG2, KMT2D, CD44, ETV4, RAD51D, AKT2, TET2, ERG, NFE2L2, SPHK1, MYD88, ARAF, ASNS, RHOA, FGF2, MAGEH1, PDGFRA, CASP8, DKK1, MMP9, KRT18, IKZF1, IGF2, XRCC1, DDIT3, GNA11, RIT1, GATA2, BAP1, DDX43, B4GALT1, ROS1, SH2B3, CDK12, SOX10, PTP4A3, VHL, NCOA3, ERRFI1, NT5C2, RB1, FGFR1, EPAS1, MSH6, PTPN11, SIRT1, NOTCH1, RICTOR, ERCC1, FLT3, TSC2, BTK, TIMP1, MKI67, DUSP6, MSH2, NQO1, FOS, ASS1, REL, SETBP1, NEDD9, FOXP1, POLE, CBLC, EGF, TSC1, ABCB1, DDR2, ARID1A, EIF1AX, PRKAA2, CDKN2A, SMARCA4, PROM1, CEBPA, HSPB1, CTLA4, CCND3, ALDH1A2, FGFR3, MTHFR, ALK, TERT, ERBB4, RUNX1, MDM2, MYCN, GNAQ, KMT2C, PTPRD, SSX1, HSPA5, ATM, ABL2, SRSF2, JAK1, FGF13, DNMT1, PTCH1, MYC, CDKN1A, BCL2, NTRK2, ZEB1, RSF1, SLCO1B1, BRCA1, RRM1, BIRC3, BRD4, CCND1, EIF4EBP1, MLH1, APC, PDGFRB, PDCD4, CBFB, FCGR2A, STAG2, PDGFB, FANCC, CDK6, H3-3B, FGF19, NCOA2, RAC1, PAX8, PMS2, ERBB2, FBXW7
Column: 12967_2020_2449_MOESM2_ESM.xlsx-Supplementary_Table_S1-Unnamed_2

Genes (8): BRAF, MET, KIT, PIK3CA, NRAS, KRAS, ERBB2, EGFR
Column: 12967_2020_2449_MOESM1_ESM.xlsx-Supplementary_Table_S2-Supplementary_Table_S1_Mutations_of_eight_hotspot_tumor_genes_in_the_pre-designed_ctDNA_panel
Caption: [26, 27]. The specific mutations in these eight genes are listed in Additional file **1**  Additional file 1: Table S1. Mutations of eight hotspot tumor genes in the pre-designed ctDNA panel

Paper: PMC7395971
